Paper: PMC9519902
Source: Rummagene, which extracts columns of genes from supplementary tables. Genes are given as human symbols even where the study used another organism, and not in the table's order.

Column: 41419_2022_Article_5238.nxml--Gene_name
Caption: Fig. 2D, proteins without RNA-binding functions according to Uniprot (https://www.uniprot.org/) were neglected. Afterward, the **1**  The binding motifs of the 25 overlapped RBPs and their numbers of matches with ITSN1-E30 RNA sequenceITSN1-E30 RNAHNRNPKPTBP1HNRNPA2B1PABPC1IGF2BP3ELAVL1PABPC4HNRNPCMATR3IGF2BP2HNRNPLHNRNPUHNRNPMHNRNPH1U2AF2YBX1HNRNPFPCBP2SFPQKHDRBS1PCBP1PCBP3FUSSRSF1G3BP2
Genes (25): ELAVL1, FUS, G3BP2, HNRNPA2B1, HNRNPC, HNRNPF, HNRNPH1, HNRNPK, HNRNPL, HNRNPM, HNRNPU, IGF2BP2, IGF2BP3, KHDRBS1, MATR3, PABPC1, PABPC4, PCBP1, PCBP2, PCBP3, PTBP1, SFPQ, SRSF1, U2AF2, YBX1

Column: 41419_2022_5238_MOESM14_ESM.xlsx-Sheet1-Supplementary_Table_S6_Differential_expression_analysis_of_the_25_overlapping_RBPs_between_GBM_and_paired_normal_samples_in_GEPIA; 41419_2022_5238_MOESM13_ESM.xlsx-Sheet1-Supplementary_Table_S5_Differential_expression_analysis_of_the_25_overlapping_RBPs_between_LGG_and_paired_normal_samples_in_GEPIA
Caption: samples was conducted in GEPIA (Fig. 2F, G, details shown in Supplementary Tables S5, **S6**)  Supplementary Table S6
Genes (24): ELAVL1, G3BP2, HNRNPA2B1, HNRNPC, HNRNPF, HNRNPH1, HNRNPK, HNRNPL, HNRNPM, HNRNPU, IGF2BP2, IGF2BP3, KHDRBS1, MATR3, PABPC1, PABPC4, PCBP1, PCBP2, PCBP3, PTBP1, SFPQ, SRSF1, U2AF2, YBX1
